Gene lists read by software from the paper's tables and supplementary files (Rummagene). Names were converted to human gene symbols, whatever the organism studied; row order is not kept.

Genes (646): LMNA, PROX1, TMC6, ATOH8, FAM181B, SLC7A14, BMP6, HEG1, SLC66A3, FOLR1, UBE2J1, ANKRD52, TNC, S100A16, RPE65, MID1IP1, SNX10, ACKR1, UBL3, PTP4A3, FOXN3, CLSTN2, JUN, IVNS1ABP, GASK1B, RAPGEF4, STON1, BHLHE22, ITPR2, NFATC1, SLITRK5, UCN2, KLF15, VWCE, GNG11, SULF2, EFHC2, CHRNA3, PLAT, RUNDC3B, HLA-DMB, PPP1R14A, HOXB8, NOX4, CCDC102A, SH2B3, COL9A3, HOXA5, ETV1, ISG15, CTSV, MEIS2, SNAP25, SYNE3, ABCC3, MAP2K6, SIRPA, GPR83, MACROD2, TIMP4, SERTAD2, ARHGAP9, NFIL3, LAT2, LOX, PRSS23, CHN1, F3, HES6, BEND6, CADM3, CRABP1, SRPX, CPLX1, ZNF185, F2RL1, GAS2L1, TNFRSF11B, PAPSS2, LCA5, GAD1, HSD11B2, CD74, WDR86, SYNM, TNFRSF21, CALB2, LAMA4, RARA, PLAUR, RNASE4, RCOR2, SLC15A3, GYPC, IGFBP6, PAPLN, SLC1A3, LRRC17, ITGA3, MAOB, DGKB, DRAXIN, EPB41L3, TSHR, FNDC5, DNM1, PTN, SLC6A9, LGI2, COL6A1, SEMA6A, LOXL1, SEPTIN9, FIBCD1, SGK1, PRKCA, CAV1, NEFM, COL22A1, SERPINH1, FAM107A, IGF2BP2, MGARP, PCDHGB6, DLL1, NGFR, VEPH1, CHST6, MXI1, INF2, EYA4, HLA-DRA, NKX6-2, PLPPR5, TENT5B, ARHGAP44, ROR2, SULF1, VGF, THY1, SUSD2, SYCE1L, RBP1, SEL1L3, SHD, CHODL, PLA2G1B, KDELR3, GAS7, RASL10A, BCAR3, SAPCD1, EFNB2, RDH10, RAB26, SCG3, RARB, PCSK2, C11orf87, RHOU, INSM1, CHST2, ME3, PLA2G4A, HPCA, GMIP, TNIK, PIGM, DUSP6, PKHD1, HLA-DMA, ID3, LIMS3, NKD2, OLIG3, LHFPL6, CD164, ENPP4, RGS8, PARM1, LONRF2, DACH1, CP, TPPP3, CNTN2, CYB5R2, RGS4, NSG1, PCDHGA5, AIF1L, OSR1, BCL11A, ZBTB46, PLP1, JARID2, HSPA12A, NACC2, MMP28, DUSP5, SCN1B, PTX3, LHX3, ZBTB18, NDRG4, PLPPR4, INPP5J, TLE3, ST18, AGT, GNG12, PREX1, AFAP1L2, DIPK1C, RUNDC3A, GPER1, MINAR1, GADD45G, TM4SF1, AFF3, DDC, SNTG1, SLC44A3, ADORA1, MAP4K2, PDLIM2, S100A11, SMOC1, MFAP2, CLIC1, KCNE5, PROM1, MTMR11, ADCY8, JAM2, ACTL6B, VWA5A, CHGA, NDRG2, DCX, CERKL, FGFR3, CSRNP1, SPRY1, VSX2, TFAP2C, DAPL1, EPHB3, ITPR3, CAPN9, CRACD, SPSB4, BBOX1, HLA-DPA1, KANSL3, RGCC, FRMD5, MLLT10, MYO7A, EYA2, IRS2, RPRM, MDK, PDGFRB, TNK2, FOXN2, CHRNA9, MYB, IFT57, LRRC4C, CAV2, F2R, SHC1, PLAAT3, TSPAN9, RNF19A, DPF3, TGFB1I1, ANXA1, KCNIP1, PCSK1, CLGN, ELAVL3, IGFBPL1, CX3CL1, OSBPL6, MGP, PLLP, CDC42EP2, FZD1, STMN1, HOXC4, CABP7, PMP22, ETV4, TFAP2A, SKAP2, CDH23, TAGLN2, NNMT, TMSB4X, IGFBP7, MYT1, CA12, OLFM1, LASP1, PRDM8, PRMT2, FHL3, NPPA, GFAP, TSHZ1, KCND2, BTBD17, WNT5B, COL5A1, MMP15, EBF3, INHBE, CAMK2A, TC2N, CEP112, SLC13A5, ALK, TGFBI, MYBL1, LIMS1, GRB10, KLHL35, CORO2B, TYRO3, DDAH1, UBASH3B, RETREG1, BASP1, PPP1R13B, RHBDL3, APOBEC3F, HMGCS1, ADAMTS9, CELSR3, BCAS1, IGF1R, IGFBP5, TFPI, PAK1, CAMK2D, NTNG1, DLK2, LGALS3, CELA1, REC8, PLA2G7, NRCAM, HOXB5, SCML2, QPRT, PSAT1, PRPH, ANKRD20A1, CCNYL1, ANKRD55, CCNA1, S100A3, CRTAC1, ALPK2, SRPX2, DYNLT3, APOE, ALDH3B1, PHLDB2, MYO5B, ELAVL4, LMO2, FABP7, SORL1, RGS5, WNT4, TFDP2, ADAMTS14, TGFB2, MRAP2, ELAPOR1, NCAM1, RADX, BRSK2, COL2A1, LGALS2, IDS, PLEKHA6, FBXW7, ACTC1, KCNJ16, EVA1C, CCM2L, CACNA2D2, TUBB2A, CA2, SNTB1, SAMD11, S1PR3, SYT4, ANK1, PTPRZ1, HEY2, A2M, CHD7, HCFC1R1, VLDLR, ROPN1, CFI, SLC4A3, ETV5, ACKR3, ABLIM1, KITLG, SHF, SCD5, NEUROG1, STXBP6, BEX2, CMTM3, HTRA1, NDNF, SFXN5, CD44, RND3, MOXD1, ITM2C, RAB31, SH3BGRL3, HEY1, ABCA1, KBTBD11, NGEF, CTDSPL, ROPN1B, COL7A1, PLOD2, RNF150, TAMALIN, CELF3, PCDH17, PDLIM7, GABBR2, S100A4, DLL3, LCTL, PFKFB4, PLAAT4, S100A6, ACSL1, GAP43, INSYN2A, OSTM1, SFMBT1, DCLK1, TMEM176B, SPARC, INSM2, ERF, SSBP3, NEUROD1, NEUROG2, CDKN2D, GSTM4, IGFBP2, KIAA1614, CNIH3, JAG1, CYP26B1, BCOR, IL1RAP, HOMER2, SMOX, CBFA2T2, KCNN4, DLL4, PBX1, CDH13, TRIB2, DRD2, SEZ6, SORCS2, ACOX2, CELF2, CEP41, ATP1B2, LPCAT2, EHD2, HS3ST1, ID1, STMN2, S100A10, EMP1, CLDN5, ERBB2, WSCD1, C1QL1, RAB13, TICAM2, NKAIN4, CALY, PRDM1, YPEL1, NLGN3, TNFSF12, SYNGR4, CLRN1, ACTA1, TCEA3, CCDC24, DIRAS2, SSX2IP, SCX, C1QTNF6, WDFY2, PMP2, ZNF503, HDC, SEC14L1, WNK4, HAS2, NCOR2, ODAPH, ATP2B4, GLIS3, HS6ST2, APOBEC3B, NDP, COL4A1, SLC25A18, CAMKV, TNS1, PCDH10, CAPS, GJA1, NHLH1, DHRS3, EMP3, CPNE8, SH3KBP1, CAP2, MFAP4, SHC3, PCDHGC3, CALCR, FGF11, FILIP1, ECM1, DNAJC12, TGFBR2, CNR1, TOX3, ZDHHC22, GFRA1, PODXL, NPY, PPFIBP1, ATXN1, ECRG4, ARHGEF6, SHROOM2, PLEKHF1, LTBP3, THBS3, CALCRL, TMOD2, NIBAN2, CHGB, BTG1, EPHB2, HES5, RGS6, RSPH4A, CHRNG, TRIM47, EPCIP, KANK4, SYT7, WDR72, LEF1, TMEM176A, RARRES1, NELL1, ADD3, BSN, SNTA1, LHX4, FOXN4, SCARA3, PMAIP1, ANXA2, GPM6B, KCNF1, SRRM4, GRIA1, LAMP5, TENT5A, GSDMD, ICAM3, EFEMP1, EBF2, GLRX, LGALS1, PDE1A, CHRNA1, RAB7B, PDPN, MFNG, ANKRD37, NPS, TMEM158, GCHFR, FLRT3, NREP, DNAAF11, MEGF10, VXN, ENTPD1, SPON2, KRT18, DACT1, APC2, ARK2C, TUBA4A, SCRG1, EFNA1, APBA2, ARSL, SOX13, HOXA4, COL9A2, RASD1, CRYBA1, CD9, RIMS3, LIPG, FABP5, WNT5A, STEAP3, VSX1, RAB11FIP4, MYLK, PAQR6, CACNA1H, CLEC18C
Column: mp2013197x5.xls-predif_undif-Unnamed_1
Caption: Click here for additional data file

Genes (565): DIRAS2, INSM2, TPPP3, SLC9A9, FABP7, FOXF1, BEX2, GAD1, DACT1, CCL3L1, RGS5, SIRPA, LGALS1, LMO2, WARS1, JPH3, ETV1, PLK1, NIBAN2, CHST15, KDELR3, EYA4, ACKR1, SLC17A8, IL32, CNR1, RTN1, WNT4, CRMP1, CLMN, TLE3, S100A3, TNFRSF11B, MAPT, TMEM176A, PRDM1, CYB5R2, FNDC5, ZNF423, PPP1R14A, ETV4, KCNN4, SRRM4, RUNDC3A, SHC3, PRDM8, SHF, SETBP1, FAM89A, LEF1, MORN5, CA12, CNTN2, ZBTB20, RIPPLY1, PLA2G3, GASK1B, MAP3K13, KLC1, BCHE, LIPG, SHD, AIF1L, ATP9A, IGFBP5, FRZB, LYPD6, DCHS1, MLLT10, MEGF10, TSHZ1, BHLHE22, SH2B3, GPER1, FOXN4, PLAAT4, DMD, VAV3, SRPK2, BTBD17, NKAIN1, VSX1, NPS, LIX1, RND3, TENT5B, EPHB3, PGM5, SNTB1, CP, EMILIN2, CAVIN4, SCRT2, BTG1, PLOD2, FAM163A, PDE1A, PBX1, PLA2G4A, KLHL35, RILPL2, SLC13A5, ST18, DUSP26, SLC8A2, PPP1R1A, SUSD4, MFNG, TTYH1, CALB2, PCDH10, ATL3, RHOU, DLL3, CHRNA1, ACTL6B, INF2, FGFRL1, METRN, SHC1, KANK2, ADCYAP1, VLDLR, KBTBD11, HOXB8, ELF4, KCNJ2, SLC45A3, CRABP1, HRK, SLC17A6, PRL, INSIG1, NT5E, COLEC12, SLCO3A1, SMPD3, RAPGEF4, LPAR2, ECM1, TFAP2C, KCNIP4, SULF2, THBS3, TSPAN7, GPR37L1, KITLG, ZNF385D, ACKR3, BCAR3, SEC14L2, CYP26B1, SPRY4, OLFM1, ACTA2, SYNGR4, SGIP1, SAPCD1, CENPI, LCA5, LPCAT2, COL2A1, WNK4, BCL11A, SULF1, TSPAN9, GALK2, NAPB, SPRY1, COL22A1, HES4, VCAM1, CHRNA9, UCN2, ACTA1, TUB, HLA-DQA1, CSRNP3, TMEM132E, SYN1, S100A10, ACOX2, NRSN1, SCX, DCLK1, ZCCHC12, LOXL1, SNCAIP, TOX3, CAPN5, EMP1, DENND1A, SMARCA2, UNC5A, SPARC, SLC66A3, CD74, UBE2J1, RAB31, RSPH1, RASD2, CUBN, TTC9B, BEND5, PTPRO, SPCS3, DHRS3, HPCA, C11orf87, PROM1, DEPDC1, CACNG6, HLA-DPA1, PLAUR, TMEM59L, FXYD5, DLK2, SLC6A1, HOMER2, DTX1, CD109, INSM1, HSPA12A, CFI, MFAP4, MMP28, HOXB7, FIBCD1, SNX10, PCDHGA5, SRPX2, DYNLT3, NGFR, CAMK2D, UBASH3B, S100A6, THY1, PKIA, PGBD5, ARSL, WDFY2, DNAI4, L3HYPDH, TESC, FABP5, EVA1A, NEUROD1, QPRT, CLDN23, SYT4, MPRIP, ELAVL4, EYA2, RCOR2, ANKRD20A1, MGST1, SOX11, ELAVL2, ID1, RIN2, TICAM2, STEAP3, PLEKHA6, PMP22, CMTM7, CABP7, ROR2, STXBP6, MTUS1, ACTG2, EGR2, CENPO, SPARCL1, FAM229B, PODXL, CHGB, KCNE5, NKAIN4, INA, GRIP1, MOXD1, RLBP1, MACROD2, ZNF185, CLSTN2, PDE8B, BIRC3, GPR83, IGFBP7, SYT7, SGK1, SCG3, TENM4, KCNMA1, SRPX, EBF2, DUSP6, KRT18, PCSK1N, ATP6V1G2, ME3, NKX6-2, ARHGAP44, NEUROG1, CCNA1, LRRC17, DRAXIN, SPOCK2, SEMA5B, ATG10, BASP1, TSPAN18, PMAIP1, RARB, MAP1B, KRT80, BSN, PLAAT3, MXI1, SHROOM2, LAMA4, PDLIM3, ID3, ADD3, SNAP23, TMSB4X, EMP3, LMNA, TNC, PPP1R13B, ARHGEF7, MMP2, KLF9, RAB13, FOLR1, BAIAP3, ARK2C, NCOR2, CELF3, MYLK, HOXD1, SAMD11, KCNN3, SPTAN1, CSPG5, LCTL, WSCD1, PLA2G7, MYT1, CRTAC1, TGFB2, TGFBR2, APOBEC3F, HOXB6, SLC32A1, CTSB, RGS6, TENT5A, AFF3, CBFA2T2, ACSL1, HAS2, WNT5A, CTSV, CIDEB, SYNE3, OSR1, RUFY3, MGARP, HLA-DMA, NFIA, AFAP1L2, DACH1, STON1, KCNIP1, CLIC1, COL7A1, ASIC4, APC2, APOBEC3B, INAVA, PAK1, DCBLD2, ROPN1, ARFGEF3, CPLX1, LTBP3, SFRP4, DLK1, SLC1A4, GFRA1, CXCL16, ACTC1, CD164, SLC1A5, ITGAV, RGCC, PPP2R2C, CAMKV, ETV5, PLAU, CDS1, DCX, NDNF, RGMA, CDKN2C, GCHFR, LHX4, HLA-DMB, CD44, CELSR3, STMN2, MAP3K7CL, CACNA2D3, RGMB, NCAM1, HOXB5, PKNOX2, ARHGDIG, CHODL, NRCAM, CALCRL, COL9A3, SKP2, ZBTB46, EFEMP1, SHMT1, PLXDC2, WDR86, SST, MYO16, TAGLN3, TMEM108, TMEM158, SH3KBP1, TGFBI, CHRNA3, PXYLP1, HLA-DRA, FMN2, CKMT1B, LRP1, DNAJC12, PTN, NHLH1, CADM3, ENDOD1, TJP2, RIPOR3, ALK, NTN1, RAB34, SOX13, HLA-DOA, RPRML, SLC39A4, HOXA4, MGP, RORB, HSD11B2, PLPPR3, SEZ6L2, SYNM, DACT2, VWA5A, INPP4B, RASD1, KLHL24, OSTM1, RARA, PALM, ECRG4, HOXC4, LGALS2, PARP6, APOE, INKA1, NPPA, HDC, COL5A1, RBP1, NSG1, SCARA3, INHBB, TEDC1, PTPRK, SLC44A1, NELL2, SEPTIN3, SNAP91, ATOH8, NREP, TMEM145, CHGA, PCDH17, PI4K2B, EBF3, DRD4, PFKFB4, AGT, CXCR4, BOC, SVOP, CASZ1, LAMP5, CLU, GRIA1, CNIH3, CAPS, LGI2, DDX3X, PNCK, ABCC3, NDP, TOX, DDC, FBLN1, ABLIM1, GRB10, MINAR1, CD83, WNK2, SNAP25, GATA2, BCAN, PAPSS2, ASB9, TSPAN1, MMP7, RP2, ODAPH, STMN4, S100A4, CDO1, HPS3, USP18, EPHB2, CRLF3, NQO1, ASGR1, TM4SF1, SYP, H2BC11, SMS, ARSF, KIAA1614, ZDHHC22, BRSK2, MACROH2A2, VWCE, HOXA5, RIMS3, MYORG, TMEM154, HOPX, NHLH2, ELAVL3, CHN1, VXN, CD9, DPYSL4, VSX2, GABRB3, RAB7B, EFS
Column: mp2013197x5.xls-day3_undiff-Unnamed_1
Caption: Click here for additional data file

Genes (2399): DMAC1, FMN2, NDUFAF2, CLSTN2, PI4K2A, LAMA4, ADGRG1, PXYLP1, CLEC18C, SHC3, TTC9B, BCL2, GGH, PSTPIP2, CTSF, MRC2, CFAP161, DYNC2I2, CTSC, SLC25A19, DDIT4L, MANF, SERPINA3, BGN, FANK1, S100A10, MLC1, CTSB, AKTIP, PRKCA, CFD, GCHFR, PHKG1, CGGBP1, MTFR2, CDCA3, CHST2, ZCWPW1, SFRP4, ARHGAP44, UCHL3, FBN2, YDJC, ACSBG1, ATP6V1G2, KCNK1, MIS18BP1, ARMCX3, GAA, RAMP1, WDHD1, NCS1, CACFD1, AKR1C4, DCBLD2, H2AX, SYT1, FBXO5, CXXC4, MAGED2, NPC2, SLC38A10, RACGAP1, ARHGAP11A, MRPL11, FANCG, TRIM69, WDR90, SMOC2, GLB1L2, UCHL5, SRRM4, FBXO15, NSMF, DHRS3, TWIST2, PNCK, EFHD2, GUCY1A1, POLR3K, NECTIN1, RALYL, RFC3, PIF1, GASK1B, HMGB2, DDI2, RIDA, VSX2, MRPL9, RPL29, EPHB4, TC2N, EFEMP1, ZFP36L1, TPST1, CSRP1, SACK1D, PCID2, PGM5, DACH1, MGP, FDFT1, HELLS, CDCA5, TSPAN1, DAXX, TCEAL8, CPQ, IFT25, BRIX1, CDS1, HOPX, RNF135, HSPB8, ACKR1, ARRDC2, SLC25A10, BIRC5, MTUS1, POLE2, TIPIN, ELAVL3, MFAP4, TAF4B, SMARCD3, CENPA, DBNDD2, CACNG6, BUB1, MIIP, APBA2, IMPDH1, TAGLN3, ACSS1, EIF4E2, ST18, RBM14, YBX3, MCF2L, CABP7, NTMT1, MZT1, RPA3, TARBP2, EPB41L4B, RNF150, TACC3, MARVELD2, ACAT2, ARL6IP4, PCDHB12, SNRPF, BTBD16, MYH7, TPI1, OLFM2, NME7, MCM8, CPVL, SPG11, EVA1C, SMDT1, DIAPH3, SULF1, ZFP36L2, ITPKA, BEND5, GINS3, DRC3, ELMO1, DGLUCY, EFCAB6, ADCY1, FOXM1, GATA2, CDH10, GDF15, CDC20, DACT2, HAS2, KCNK12, QSOX1, OXCT2, ZNF711, GRIK4, BRWD1, NKX6-2, DHRS13, AURKA, ABCG1, CRISPLD1, SMIM29, PODXL, NIBAN2, KHDC1, TFAP2A, GAP43, PJA1, COPS6, PGAM5, NCOA1, CENPP, DTX1, GSTA4, HOXA4, SPAST, JAZF1, KRT80, RCOR3, AUTS2, MYBPHL, MLLT1, RUFY3, PHACTR3, NKD2, PPIF, EVA1A, UBE2T, HFE, KCNQ2, NOP56, SRSF2, EME1, RFTN2, DAAM1, NR2C2, SLN, ANKRD50, PKMYT1, GTSE1, NEK2, SYNDIG1, MTM1, BNIP3, DKK1, USP18, GNE, VSTM4, BORA, TP53INP2, LPGAT1, WDR49, F11R, NDE1, ENOX1, KLHL8, EPHB3, PLK4, ZDHHC22, SLC45A3, SLC31A2, BST2, FANCC, SECISBP2L, CTPS1, DEK, NUP155, FNDC4, DNER, S100A3, TTLL4, NOP2, CREBRF, CEP55, BUB3, MTFP1, C1orf53, KLHL21, SLC29A4, MAP6, E2F2, SYT8, IRX3, SNX31, DPP6, SPRING1, PAK1, PYGL, MMP28, APLNR, PCDHB10, IRAK2, PLA2G3, MARCHF4, MAGOH, FBLN5, PLEKHG1, SNAP23, COX10, CDK5R1, SSX2IP, PLAAT3, TIMELESS, TIMM44, BDH2, OLFM1, LGALS3BP, EZH2, NNAT, PCLAF, FOXJ1, MRPS33, RNF126, GPR63, LMNB2, TCTA, POLE, TAPBP, CENPH, H2AC6, FBL, PCNA, GFAP, METTL17, ATP1B2, MORN2, CACNA2D3, TMSB4X, ZNF610, DOK5, HHEX, KLF9, MAPK4, PPP6R2, POGLUT3, PDLIM3, NT5E, IL32, NFIA, ENTREP1, MRPS15, HSPA12A, RAB31, RCAN2, CHAC2, SYBU, KCNE5, GJA1, TMEM167B, ANOS1, ARSF, PROS1, SCARB1, CLMN, UBE2C, BLCAP, ITGB4, METAP1, ALK, BSN, MAN1C1, TSPAN18, AQP11, RINL, CDH13, NUP107, TGFB2, DNASE2, RNF112, LIX1, S100A16, SLC40A1, PNMA1, EIF4A1, PPP1R21, POLA2, KIF2C, CKS1B, FBXO32, SOAT1, PFKP, NCAPG, NAXD, FANCD2, GLYCTK, TMEM35A, SDCBP2, SIRPG, NIPAL3, LRRCC1, TMEM145, HJURP, HOMER2, DPYD, DUSP26, GMNN, CHGA, GPR162, LRRN2, SERPINI2, NAAA, SLC44A3, RGPD5, PKNOX2, RANBP1, ORAI1, SLX1B, ARHGAP11B, ARHGEF19, PKLR, TYSND1, NPS, RFC5, HLA-A, MTSS1, DIAPH1, BMP1, DLK1, SLC7A2, GARIN5A, POLD3, KYAT1, ID3, CFAP52, MFF, CALCOCO1, PLA2G4A, NFIB, HEATR1, NOC4L, FBXL2, ECHDC2, CD247, H3C10, ASIC1, BBS5, RRP7A, DHCR24, SLC13A5, PCDHB5, SLC29A1, BTG1, SLC16A4, SYT11, ASIC4, PPP4R1, KIFC1, ATAT1, SLC10A3, DRD4, SMC4, DNAJC12, BRCA1, GDF6, SPAG5, TBL1X, KIF4A, NDUFAF4, GABRA5, FBLN7, PAICS, NRXN2, PLAU, SCN3A, LPAR4, MAP3K4, ZC2HC1A, RCC2, DENND6B, PIR, PLPP2, BEX1, POLR1G, PCMTD1, CXCR4, MRPL58, BCL11B, ARF1, ANKRD34A, PTTG1, FLYWCH1, DNAI7, RIC3, CDH6, UTP4, ARMC2, TOE1, ESPL1, ACAP1, IGF2BP2, G6PD, RCBTB2, SERF1B, BST1, DENND1A, CP, NMB, NMNAT3, TUBG1, MMP11, EXTL2, EEPD1, POC1A, DEPDC7, CCPG1, PAM, SELENOO, TSC22D4, QPCTL, DCPS, DLL1, EBP, KIF11, MMP15, PHLDA3, HDAC7, BHLHE22, RASL10A, ABAT, KIF20A, ARHGEF2, GNPDA2, ANKRD6, RAB32, APC2, COL1A1, DPP4, LAP3, FJX1, GCK, ZNF823, EMILIN2, MRPS9, NHLRC3, CD9, DGKI, EN1, SOX13, SRXN1, DAW1, GCA, PEX12, LAT2, SMC2, SLC38A2, RAB11FIP1, KCNIP1, TM2D2, BOP1, LCAT, CRTAC1, NSG1, AAAS, TANK, KMT5A, MAP1B, SLC30A3, NELL1, ESCO2, GPC2, LAPTM4B, MYB, BACE1, BCAT2, IDUA, MCM4, SELENOT, AVL9, TMEM200A, PLS3, ADCY9, FBLN1, TFAP4, CFAP61, HNMT, SLC44A2, CMTM7, HOXA5, NAV2, PARP6, MAMDC2, BCAR3, C1orf159, SPAG9, TMT1B, DLGAP5, PTPRO, TRIB2, TLCD3A, ZFTRAF1, SRRT, SGIP1, KRT18, NEBL, DEF8, MYCBP, GNG11, CA12, ST6GALNAC5, HNRNPD, INF2, TICAM2, PRC1, LRRC23, ZNF91, BMI1, PBXIP1, CYP1B1, FEN1, THOC6, ASPHD1, CHAF1B, RUNDC3A, PACSIN2, PLCE1, HADHB, ARHGAP22, ABCC5, BHLHE41, TIAM2, CTBS, C4orf33, PAQR4, CFAP77, CAVIN4, ACTL6B, CHEK2, SUSD4, DUT, MTTP, RUMY4, EDNRB, MICU3, DDX18, TBC1D9, PLAAT4, PDK4, COA1, TOGARAM2, ZNF446, TRAF3, ITGAV, KIF22, RO60, IFRD2, COMP, HSDL2, L3HYPDH, ASB9, UNG, SKP2, KCTD10, POLR2D, INA, RTN1, VASH2, MYO19, NEUROD2, HMGN2, GLRX2, LYL1, ODAD3, CRLF3, TSPAN4, NEDD4L, C5orf46, SOX3, CMTR2, LDHA, GINS4, DCLK1, BTN3A3, CDR2, SLC22A5, MCM10, GPR37L1, LMNB1, CALB2, KCNMB1, MAD2L1, DPP7, HSPA4, ACTG2, SLC37A4, NCAPD2, CCNB2, KIF1A, PDZRN4, CTNND2, BAIAP3, RND3, ITPKB, ZMYND19, SETBP1, ATP10A, SEMA5B, KCNMA1, SORT1, MTHFS, LTBP3, MRM3, FSTL3, ADGRB3, POLR2H, RTN2, SEPTIN9, TERF2IP, NSMAF, CH25H, PUM3, EXD2, CALML4, GRK4, TRMT5, NPW, CDC7, MRTO4, FAM229B, TEX9, CHEK1, CSRP2, ELN, NECAB2, EEF1A1, CCNE2, ANKRD46, LRRC24, CNTN2, TSHZ1, PTBP1, ZNF845, FIRRM, ASB3, SLC26A11, UBE2L6, MAB21L2, ALDH4A1, SSPN, ZDHHC15, HASPIN, SPOUT1, EMID1, BNIP3L, MXD3, ROR2, KDELR3, ANKRD20A1, CCND1, TMEM106C, OSBPL2, KCNJ2, FUCA1, EYA4, RALGPS1, HMGXB4, JAG2, ERMAP, MTMR9, TPP1, CHCHD4, MRPL23, ACKR3, ZXDC, CTDSPL, LPL, GFRA1, NUDT1, DCAF5, ATAD2, RFWD3, DONSON, RFC2, HNRNPAB, LYPD6, TUBB4B, THEM6, SMPD1, GOLM2, TICRR, NCAM1, VSX1, ADPGK, NOP16, TFDP1, NRCAM, DLGAP1, ZNF649, ITGA6, SPRY4, GAS2L3, COL6A2, DCX, SLC16A2, CYP26B1, PHF19, PKP4, KANK2, CEP78, MAOA, TMEM106B, EXOSC3, CAPN2, PCSK1N, ANK1, B4GALT5, SYT7, THBS3, PMAIP1, RAB22A, ACVR2A, PLPPR2, MCMBP, NELL2, PLXDC2, RNASEH2A, FGFR4, ZNF655, HMGCS1, ARSL, CCDC74B, ZNF436, SCRT2, STEAP3, KDELR2, CFAP144, SLC16A10, PLS1, CLN6, HDHD5, FKBP5, ENTR1, MYL9, AKAP14, TM4SF1, RIMBP2, PRR11, SLC12A8, COCH, HMMR, NIP7, C5orf34, SAP18, EMP1, TFAP2C, KCNE1, RPF2, RAB6B, ODAD4, NUP88, LRATD2, RAB36, PDPN, ACTA2, GART, HAPLN3, UBE2H, PLD6, CENPM, KNTC1, CEMIP2, PODN, TUBB6, COBL, C6orf52, SLC8A2, CDC25A, RUMY2, ADARB1, KLHL7, GADD45G, NEURL3, ANO7, KIAA1217, TTF2, UGP2, EFTUD2, MAP4, INSIG1, UAP1, CNR1, DESI1, RNF103, FYN, GNB1L, CDKN2C, TROAP, KLHL20, BEND6, HAUS4, RAP2A, KIF18A, WNT7A, SYP, DIPK2A, ERLIN1, SRI, C18orf32, AMMECR1, REEP2, YARS2, ZC2HC1C, MTFR1, EXOSC10, PTRH2, ROBO2, FAM167A, RHOB, BEX2, MRI1, DNAH7, C8orf34, DYNLT5, RGS12, TIMP4, NAPEPLD, GDF2, LIMCH1, ZNF106, ACOT7, SPAG16, MCAT, DCLK2, RFX4, TUBA4A, KIF14, MAGI1, TNFRSF10B, RBPMS2, ATF5, WNT5B, BBOF1, SLC39A12, CKS2, PLPPR1, USP1, TIMM23, MVK, DMAC2L, CIP2A, GABARAPL1, PSMC3IP, NTHL1, IRS2, DNAJB5, ERI2, C9orf72, ACTR5, GDPD2, TMEM254, FERMT1, RUMY1, MCM7, RAB34, HLA-G, THAP2, MAD2L2, ABCA1, PLEKHA6, HNRNPA3, RRAD, CFAP206, SERPING1, THOC3, AFTPH, LAMTOR3, ZBTB4, IGFBP7, CRACD, SHC1, IFI44L, RASD1, RAB18, PDIA5, CFAP107, SGK1, ANTXR2, UBR7, DYNC1LI2, PLCB1, DOCK5, PHLDA1, NEMP1, CMC1, ATRIP, HDAC1, MSH5, THOC5, KLHL28, ZCCHC12, NDC80, TRIL, RASSF7, RTN3, PPAT, FOXF1, LRCH2, NKD1, ACYP2, LOXL1, RAP1GAP, KIF23, HEATR5A, HIPK2, SIDT2, SNRNP200, NPTN, RORB, HSPA2, NCAN, EPCAM, ZNF385D, GNG3, LAMB2, FREM2, INHBB, PRKCD, SIRPA, G3BP1, TRIB1, PWWP3B, SHCBP1, HRK, THTPA, CYB5R2, LYN, CRMP1, TUB, FOXO3, DHFR2, IRF2BP2, BBS1, GLRX, CDCA2, ELOVL6, SRPX2, BCHE, C18orf54, CBS, PRR32, ETV5, SPARCL1, USP8, CACHD1, MTHFD2, EGR3, PELI2, HPS1, CNKSR3, DRC1, ARHGEF7, HROB, PACRG, ROGDI, TUBA3D, ARPC1B, PROX1, CDCA4, SLC38A1, NCKIPSD, CCNA2, SLC32A1, ZWILCH, TGFBI, SNN, SPCS3, HLA-B, WRAP53, FASTKD4, OSGIN1, AFG1L, SH3KBP1, C21orf58, LY6H, LRP1B, WDR86, CBFB, SLC15A2, KIAA0513, RIN2, BMPR2, SLC47A2, RIPPLY1, DTL, PPP2R2C, CFAP276, STMN2, DSN1, ERICH3, MCM2, CCND2, CDCA8, SPOCK2, ATOSA, ABCC3, ENHO, RSPH4A, TRIM2, FADS1, AXL, SLC25A15, CELSR2, KHSRP, HLA-F, THRA, RRP1B, CCDC34, MLF1, FANCE, WDR47, SNCA, IFIH1, FASN, OXR1, SMARCA2, MED27, PIEZO1, RPIA, VCAM1, PLXNA2, INSM2, BLM, PTPRU, CNIH3, GRAMD2B, EPHX1, IDE, C1orf122, LMBRD1, HDAC8, KNDC1, SNAP25, ARAP3, LDLRAD4, OR51Q1, MFSD1, MCAM, HEPACAM, SLC38A5, LDLR, SCGN, PCGF2, H2BC11, GABBR2, RBFOX1, CIT, CFAP45, RFC4, KNSTRN, MRPL35, POLR3G, ZFPM2, EIF2S2, WBP2, CFAP69, MYO6, LSS, SYNGR4, SMPD3, DOC2A, RGCC, TMEM176B, SGSH, EPB41L3, NT5DC3, SLC25A43, ETV4, GARNL3, BLVRB, SHPK, FANCB, E2F4, KIDINS220, HMGB3, ZMYND10, JAM2, EFHD1, BZW2, TCTN1, MAOB, GSTM3, KPNA2, RRM1, MMP7, CYP4V2, SP110, SCN2A, MTMR3, ALDOC, CELF3, TSPAN6, GPR12, MAN2B2, NUP210, TJP2, ABCA5, CHRNA3, NHLH2, BTG2, RAD51AP1, SCG3, SLITRK1, ABHD3, ATP2B4, CHL1, FIBCD1, SPATA17, USP13, DLX1, VSTM2L, WBP1L, RIT2, DHCR7, NDNF, MRPS17, ASTN1, NKAIN4, GPER1, SLX1A, PBX1, DUS1L, LGALS1, ITGB3BP, CRYAB, PHYHIPL, SIPA1L2, CPEB3, U2AF1, CLDN20, ME3, HKDC1, RUVBL1, HS3ST3A1, NCLN, CDO1, ARMC9, PLCG2, PVR, PAG1, PARPBP, GABARAPL2, KHDRBS3, LMO3, RETREG1, GEMIN4, PFKFB4, FGFBP3, PEX3, SRSF1, PPP1R1C, COX20, CROT, GPD1L, PLD1, ACVR1B, PRDM1, TRIM22, BPNT2, SLC4A3, TSPAN5, ZBTB20, PPIA, CHGB, PLEKHG4B, TAOK3, KIAA1614, TRABD, HPRT1, TMPO, MFAP5, FGD3, TBC1D4, AKR1B1, PLAUR, SPACDR, SERF2, FABP7, ITPK1, ACOX2, CNIH2, SULT1A3, HPS3, S1PR1, NUDT5, RGS10, OR13C8, EPHB1, ECHDC3, ARMC3, SLC18B1, ABCB10, BBOX1, CD44, RAE1, CPNE7, CPE, PPP1R14C, RELN, LMF1, IL12A, SNRPD2, SSBP3, NPPA, SERINC1, NUP205, DKK3, FHL1, RPGR, PLTP, CDK5RAP1, PLP1, AMPH, PALLD, PLSCR4, AQP4, DDB2, SEH1L, FAIM, ICE2, PLCD1, FRMPD1, TMEM97, STEAP1, LHX4, SSRP1, MEST, EXOSC7, MIX23, SIPA1, CHN1, ROPN1L, CEMIP, POLQ, ITGB8, LPIN1, CLEC11A, CKAP2, NDRG2, MMP2, DNAJC17, UBE2I, THSD1, CDK18, DDR1, FAM110A, SPHK1, ANAPC15, COA5, CPEB2, LZTS1, CCDC59, EBF3, ZNF626, CFI, FZD7, KITLG, SLC24A3, ZNF84, PDE4D, NDFIP1, SLC27A5, ACSS2, IFT88, NME5, MYOM2, CKAP2L, CENPI, TP53INP1, TMEM109, B2M, FDPS, PPM1F, ATL3, FILIP1L, NSG2, CCNF, SLIT3, GPATCH4, GNG4, CDCA7, AGT, PITPNC1, RTL6, TAGLN, ENPP2, TBC1D31, SDC1, DIRAS2, PRPS2, DDX10, CSTF1, DEPDC1, APPBP2, SNRPB, NAPB, SGO1, CENPW, WDR55, CHSY3, MKI67, HIRIP3, NWD1, SEC14L2, NXT1, CCDC88C, EBF2, SORCS2, ALDH5A1, HOXB4, PTCHD1, PDE3B, LRP1, PLPPR3, SNCAIP, THBS2, GPM6A, TEDC2, PBK, EXOSC9, CD36, EGR2, RABAC1, CDKN3, GAS2, CFAP96, KBTBD11, LHFPL4, RASA4, SOCS2, AUNIP, EXO1, APLP1, STAT3, TPD52L3, LRP2, GALNT17, NSMCE4A, FHOD1, MAPK8IP2, CHAF1A, TSPAN10, ADORA2B, SLC2A4, AKAP6, CSPG5, EPCIP, BTN3A2, SYN1, CCNB1, HSD11B1L, APOBEC3B, NREP, CADM3, SHFL, GPT2, QPRT, CRABP1, CLDN11, CTNNAL1, LIPA, NCAPD3, FTL, OPTN, KCNT2, C1QBP, DEPTOR, RNF141, KIFAP3, ARL8B, RMI1, NFIX, GPC1, RIPOR3, ZDHHC16, ADHFE1, CIMAP3, TLE2, RSPH1, PDF, PCDH9, SPR, PPP2R2B, TTYH1, CHRNA1, FAM135B, ODF2, TMEM45A, SPEF1, GLRA2, RHOU, RPL39L, ZNF302, EFNB3, ACSL1, HMGA2, RYR3, COTL1, TOX3, CDT1, AKNAD1, POP7, LYAR, SPRY1, HMGA1, MID1IP1, KLK3, GNL2, ITM2B, KLHL3, NET1, CALCR, ARSJ, FRZB, NEFM, ARSI, ELP5, TMEM65, ZNF185, SLC5A6, BLMH, AQP1, ANXA2, SEPTIN10, SKA3, RRAGD, ARSG, CNTFR, ACTA1, PRR7, PRDM8, MTURN, FZD4, PCDH19, KIZ, NASP, ENKUR, DNALI1, LCA5, PEA15, EFHC2, DNAJB2, VRK1, GMPPB, TMEM205, NEIL2, MGST1, CDCP1, SH2B3, MOAP1, KIF15, BFSP1, CABLES1, ARRB1, RPE65, CSRNP3, MAPK10, CDC42EP4, SAXO2, COL9A3, AHNAK, NEDD4, EXOSC6, GLE1, NCKAP5, NOLC1, PIM3, KIF1B, PINK1, ANKLE1, MAP3K1, CPEB4, WNT5A, ZDHHC12, COL22A1, CEBPD, MDK, SRGAP2, PHF5A, DNAI4, RMI2, MCUR1, NKAIN1, NIPSNAP3A, BORCS7, JPH3, SCOC, MOXD1, LAMP5, MBNL2, SCAMP5, LEPR, DNA2, PDXP, ANKIB1, PTP4A3, DENND2A, PMM2, KCNN4, CCDC81, CNN1, WHR1, PSMG1, BHLHE40, FRAS1, PIK3R1, ZFP64, MYOF, DARS2, BMP7, ACTC1, LAMA1, PHF10, GSDMD, TOX4, HIGD1A, WWC1, TRIM6, SPDL1, C1QL4, CTSO, SYT4, DDX25, NCALD, FRRS1L, MDC1, BCAN, SLC1A4, CLDN23, S100A6, TRAIP, DNAAF3, AXIN2, PGM2L1, MSH6, MT1H, ADD3, ST8SIA2, EIF4A2, PLA2G7, KREMEN2, LIMK2, MORN5, AHCTF1, TNFRSF11B, N4BP2L2, ENO1, CABCOCO1, TOR1AIP1, MACROD2, SLITRK2, SYNC, DDX31, CARD19, CEP126, JMJD6, FAM216A, RRAGB, SHISAL1, GRB10, BEX4, DTNA, GALNT18, CDC6, SEPTIN3, IGIP, RHPN2, CAPS2, ECT2, PTN, DDN, PAPSS2, LHPP, TMEM44, AGPAT4, LPCAT2, CSDC2, ZNF490, ARHGEF39, KCNIP3, ZNF404, SHQ1, MXI1, MAGED4, SPC24, COL2A1, LMNA, CCDC146, ZWINT, TSPAN3, LAPTM4A, PRSS35, TGFA, SEMA6B, PKIA, SPG7, TPPP3, EEF1A2, WDR74, AKR1C3, NDC1, CDK2, DEPDC1B, LMCD1, DRC2, TUBA1C, MCM6, GLRB, SPTLC2, TRIM47, CHODL, FUCA2, CADM1, PUSL1, ABLIM2, SORBS1, SLC29A2, VCAN, NOP14, PRKAB2, FBXO3, TMTC2, SCTR, MAP7, PSME4, APEX2, ID1, PPM1G, RAD54L, LBR, PLK1, HOXC11, IER3, PMP22, AURKB, TMEM132A, TRIP13, PAK5, HSD3B7, KCNF1, DPH5, METRN, SNX30, ZFP36, GNAO1, ZNF423, IFIT2, H2BC21, CD164, ZMAT4, CHST15, ATP1B1, CC2D2A, SNTG1, TEX30, LRRIQ1, GALK2, C11orf91, UXT, MRPL4, MVP, GJA3, NCAPG2, INCENP, BBLN, TYMS, DYNLRB2, EHD4, PALM, ZNF511, OSR1, TMEM9B, LGALSL, CCND3, ZFAND2A, GRIA2, ZDHHC23, PTGDS, NQO1, RNF146, MRPL14, ARHGEF3, HOATZ, PDE8B, MSRB3, NR2F6, TMCC1, BCL11A, DNASE1L1, PLEKHF1, WLS, ZNF395, MAGEE1, MAP4K2, ANKRD18B, TOMM40, SKA1, DNAJB9, SLC35G1, ZNF519, ZNF101, ASGR1, ENDOD1, PGP, TENM4, PA2G4, SLC66A3, ZSCAN18, PFKFB3, IZUMO4, CIDEB, ASPM, SLC15A3, BTBD17, RGS5, ZBTB46, BOC, MAK, NGFR, POLE3, TK1, TEX15, RADIL, PACC1, HAUS8, LMTK3, TEAD4, ASF1B, GINS2, INSM1, FOXA3, DCHS1, CLU, SLC44A1, DNAJC18, FMNL2, EFCAB7, TRAM1L1, CHRNB1, FFAR2, PLLP, RBP1, MYT1, RPL37, CITED2, HPDL, TCEAL1, TMEM158, BBS9, NHLH1, COPS3, TENT5B, PLPP1, CENPK, GPR137B, SLC7A6, PSRC1, FSTL1, VXN, FAM149B1, OAF, CDC50A, SLC49A4, ASPNAT, CSE1L, RASGRP1, MOB3B, HAUS7, MKKS, TMEM59L, MTHFD1L, DUSP6, VPS41, SGO2, H2AZ1, RBBP8, DHRS7, PHEX, SC5D, RPS6KA1, EBNA1BP2, ZDHHC14, MASP1, NTN1, RNF138, MARCHF2, KCNIP4, SLC9A8, DDIAS, PLOD3, DOP1A, MAPT, GNPTG, WDR4, MED8, DAZAP1, AKR1C2, RBL1, TECPR1, CARHSP1, ROPN1B, KMT5B, SELENON, GYG2, SPOCK1, PEG10, MAGI2, ATAD3A, TGFBR3, PLEKHB1, NCAPH, SLCO4A1, CA2, ARK2C, DUSP18, CHTF18, FOXD1, GLIPR1, FANCI, CASZ1, NTRK2, C1orf54, MDH1B, SLC2A1, MACROH2A2, TSNAXIP1, TBX2, SMS, HMCES, NACC2, STK24, INKA1, TMEFF2, HNRNPM, NCAM2, TSC22D3, SLC9A9, CBX2, TMEM108, PLCH2, RND1, APOE, PCOLCE2, CD83, INAVA, SEZ6L2, TIAM1, RIMS3, NRBP2, CCNE1, FNDC5, SPATA6, DNAI3, RNF19A, CTCFL, HOXB8, ENTREP3, KCNN3, DCTPP1, GRWD1, NUDT15, NRP1, HYDIN, JOSD2, CLSTN1, SRPK1, MARCHF3, LAS1L, FAXDC2, MATK, ERV3-1, NSDHL, PCDH7, NUPR1, MTHFD2L, VPS13D, RHBDD2, RPS29, RARB, BLOC1S2, SLC17A6, IRF9, XRCC3, GET4, AIF1L, SOX11, PAXIP1, NOX4, MRPL32, DLG5, MCM5, CCL2, PTDSS1, GTPBP6, MYL5, PSMD5, CBR3, SMYD2, ERI1, FGFRL1, KIF5A, SLC26A6, HNRNPA1L2, LRR1, CCDC86, PCSK5, TUSC1, OIP5, SH3BGRL2, KLHL35, ARMH4, MBNL1, FAM111A, COLEC12, SAPCD1, UBE2D2, UCN2, KCNMB4, MTMR2, CAMK1D, MT1F, ILF3, RHBDF2, CENPO, IGFBP5, BCL2L12, SYNJ1, PIMREG, PSD2, CYB5R1, PIK3IP1, GFPT2, FUT9, TTK, SORD, FOSL1, TMEM132E, SLC17A8, EPDR1, CRB2, C14orf132, TCEA2, SEMA6C, CLIC1, POLA1, DNAAF4, CYP46A1, CLIP3, C7orf57, CENPU, NUP85, GDI1, SST, FAT3, SH3BGRL, PPP1R14B, ID4, RAPGEF4, ALYREF, EVI2A, CYB5D1, BASP1, SLC27A2, GTF2E2, DDX28, SAMD11, LIN9, VAV3, H4C3, RPUSD3, DNAI1, ERCC6L, UBAP2, VEGFC, SLC16A14, IDNK, HNRNPA1, CDRT4, ZNF598, LEFTY2, MAP3K13, NFATC1, LMAN2L, SNRPA, ADCYAP1, SRC, ZW10, ARL6IP6, TTLL12, TSPAN7, STIL, IVNS1ABP, ICAM3, CXCL16, NRXN3, DDX39A, SH3GL2, CHURC1, APP, SALL2, HSD17B12, EFS, E2F7, AFG3L2, ABLIM1, FGF1, SH3PXD2A, SPON1, SEZ6, DTNBP1, SOX7, FXYD5, CEP152, SPAG1, RGMA, HK2, PI4K2B, MRPL22, MAP3K11, NMNAT2, CHN2, LAMC3, PDLIM2, HECW2, PPIL6, TMEM144, FBXW7, DNAJC9, TDRD7, DIPK1C, CDH11, PLA2G4C, UBN1, EPN2, SERPINB6, EGLN3, GPR83, NUP50, CTNNA2, RFTN1, H3C14, PKN3, NISCH, HLA-E, SHROOM2, MEGF9, PMP2, RRM2, NEIL3, ZCRB1, SRPK2, UHRF1, YJEFN3, IGSF5, OXCT1, S100A13, CDC45, DACT3, GABRB3, LIG1, VLDLR, BRI3BP, LRIG3, HAUS1, TNFRSF1B, ENPP5, SLC2A4RG, C12orf76, SESN3, TCEAL3, LLGL1, HMBS, CBFA2T2, GBP1, C10orf120, NGRN, SKP1, FHIP2A, ALDH6A1, RAPGEF5, HTATIP2, MECR, MAP1LC3A, KLC1, SUV39H1, MRPS26, SWSAP1, IGDCC3, SPTAN1, CAPN5, GRPEL1, ETV1, CTHRC1, ACOX1, ANGPTL4, ATP9A, MYBBP1A, RECQL4, PLEKHA2, RCC1, AFF3, ELK4, SPC25, ARL4C, INSYN1, RTTN, NUP54, CAMK2N1, PIGW, GAD1, PUS1, ONECUT2, TRIP10, NFIL3, FAM81A, CENPN, SCAND3, KDM5B, CAPN7, TAF5, SEMA3C, LGI2, ZFP14, CDC25C, SRPX, RANGAP1, NAXE, IMPA2, SAT2, STN1, SNAP91, TCP1, SVOP, PRIM1, TERF1, SNX5, DACT1, DLEC1, TXNIP, ENAH, YPEL5, TOR3A, STMN4, MFNG, NUSAP1, RIPPLY2, SAMD9L, PARVB, SPRR2E, SHF, WDFY2, SPTBN1, ELAVL4, DFFB, WFDC3, GMPS, C2CD2, ST8SIA3, ALDH2, CRY1, IMP4, TOP2A, TOM1L2, ZMAT3, CCNC, POLD1, PRIM2, NFKBIB, MYT1L, TMEM130, GABPB2, P3H3, COMT, SULF2, GET1, PRPF4, AGL, UBASH3B, COL7A1, ZNF606, IFI6, IFIT1, GSTO1, CTSV, AMD1, TLE3, ORC6, RGMB, RNF32, NEK11, EHD1, CFAP126, OPN3, TNC, NAP1L3, SVIL, PRPH, ANLN, KCTD9, NUF2, DUS3L, MXD4, BCCIP, DRC9, NOCT, AIFM1, ACYP1, LAMP2, PARP9, MGARP, TRIOBP, PLPPR4, MATR3, ROPN1, GRINA, TRDMT1, BUB1B, GALC, OTULIN, MASTL, ERRFI1, ECRG4, HINT3, ECM2, NCOR2, ACAA1, PSMG4, KIF20B, SYNE3, LZTS2, MIS18A, TIMCC, HBQ1, IFI44, ADSL, CARMIL1, RAB33A, NUP37, BMS1, CFAP53, GNG2, RUNDC3B, KCNG1, IQUB, TENT5A, SPANXN3, SHMT1, ZDHHC2, STIP1, OPCML, TMEM196, ST13, TPX2, MND1, MAP3K20, COLGALT1, PGAM2, MRPS7, SAPCD2, PDE7B, S100A4, STK26, NPAS3, RAB11FIP5, TEDC1, TGS1, MKX, NPDC1, SLC1A5, SIVA1, MELK, MAP1LC3B, ELF4, RBM3, STK32B, SAAL1, MINAR1, AFAP1L2, STOX1, SCX, NKAIN2, ZFAND1, FAM135A, ETNPPL, SCN3B, YPEL4, MCM3, GAB2, ATRN, LBH, REEP1, HDAC9, SMPDL3A, SLC4A4, SLC22A17, PGBD5, CDHR1, MLLT10, ALPL, ERGIC3, SBK1, SLC6A1, CACYBP, UCK2, PCDHB4, SPATA7, NRSN1, MYCN, LIMS2, GNRH1
Column: mp2013197x5.xls-day7_undiff-Unnamed_1
Caption: Click here for additional data file

Paper: PMC4051592 (part 1 of 2)
